Paper: PMC11206762
Source: Rummagene, which extracts columns of genes from supplementary tables. Genes are given as human symbols even where the study used another organism, and not in the table's order.

Column: pharmaceuticals-17-00731.nxml-Table_2-Target_Name
Genes (10): MAPK3, HIF1A, EGFR, NFKB1, MTOR, CASP3, JUN, TNF, HSP90AA1, BCL2
